Paper: PMC7723986
Gene lists read by software from the paper's tables and supplementary files (Rummagene). Names were converted to human gene symbols, whatever the organism studied; row order is not kept.

Column: Table_4.xlsx-Sheet1-Unnamed_7
Caption: lncRNAs. The results showed that there were 42 lncRNAs correspond to 130 cis-target genes (**Supplementary Table 4**)  Click here for additional data file
Genes (103): DYNLT4 GPN1 WDR13 HDAC6 EIPR1 RNF175 SEC61A1 RANBP3 ZNRF2 KIF2C LSP1 ERAS CCT5 MRPL33 MUL1 GASK1B FUT6 KCNV2 RAMP1 CAMK2N1 GATA1 ZNHIT6 SFRP2 SYT8 CATSPERD PLK3 CAPS PCSK1N BEND7 DTX2 PTCH2 RARB QSOX2 YWHAG SCLY PRR22 MRPL23 NACC2 ERI1 CTXN3 VMAC SIVA1 SLC1A1 TNNT3 RPL36 CBFA2T3 CD83 GARIN4 FER BATF3 CCDC121 TNNI2 RPS8 ZBTB42 ILKAP ACSF3 SPATA6L HSD11B1L RUVBL1 DSPP NUDT9 CCN1 NOD1 TWIST2 ESPNL EIF2B3 ZNF512 SUPT7L CCDC187 INF2 ADRB1 TMEM179 ERFE ZP3 MFHAS1 WAS CDH15 LONP1 DUS3L HSPB1 TRAPPC12 ATPSCKMT PUM3 SEPHS1 KLHL30 ADSS1 BTBD19 SSC4D EEFSEC AKT1 SLC4A1AP BEST4 EFR3A GLOD5 NDUFA11 CDA SUV39H1 NRTN SPARCL1 ATF3 LHX3 TOP2B UBE2F

Column: Table_3.XLSX-Sheet1-Unnamed_2
Caption: groups | log2 (fold change)| ≥ 1 and P-value < 0.05) (Figure 2 and **Supplementary Table 3**)  Click here for additional data file
Genes (669): CSN3 TOP2A DLG1 TDRD3 NUMBL MON2 KCNC1 ZMYND15 DCAF6 DPT CHD1L CIZ1 CCL19 TENM2 TPCN1 AP4B1 THY1 ALDOB RGN KIF18B ORM1 ENTPD5 ATG9A TBC1D14 HOXA1 DCTN1 ASGR1 KLHL13 OGN BCL2L2 WDR74 PCBP2 SLC46A2 DDX39B PFDN5 FAM221A ZSCAN31 RNF111 TCF12 FHL1 ZNF346 ZFP90 SCNN1G RAI2 RBM26 RELL2 TNPO1 CDK16 ADGRF1 MEMO1 PDE4D IGF1 EMP3 WDR44 AIFM1 PKHD1 CDKL4 STEAP4 OAS2 PJA1 ANGPTL4 MAPT MBD1 DNASE1L3 ZNF683 CLCN5 POLR1B PEX5L FOXM1 SLC26A2 EGR3 PLBD1 SNX3 SLC11A2 LIPE EEF1D IL1R2 FOSB MIF4GD MXD3 DNAJC18 LAMC3 HMCES TRIM6 VDAC1 CDH16 ZDBF2 ATXN2L SPI1 DPYSL2 CXCL13 PYGM TNFSF13 GMIP MINK1 CPT1C PDGFRL PDLIM5 CDC14A RHOC LCA5 POGZ LETM2 TMEM14A S1PR3 CCDC120 CANX LEF1 BAG5 ZDHHC13 NME1 SETDB1 IDO1 KIF15 ARHGAP30 NECAP2 BID TAF1 HAUS2 MYOC RSPH10B MYB ENPP3 CORO2A PLA2G2F BUB1 NUP98 OS9 OGDH ZC3H10 PBRM1 GNAI1 OSBPL9 DGKB ELMOD1 PRMT3 XRCC6 ZEB2 RRP1 APBB3 TMED5 SLC38A3 KCNAB2 UBAP2L VEGFA MBP SCAMP1 UHRF1 FGF13 CBY1 KIAA0408 TRIT1 CTDSP2 ABCC11 APTX IL17RB GPANK1 RBM47 CDPF1 CHI3L1 TNNT3 SPEF2 NPNT CYFIP1 EFEMP1 XPNPEP1 WASHC4 SLC39A8 ASPM NDC80 TGIF1 TRAPPC8 ADAT1 FOXJ1 ENPEP CALCOCO2 MCM8 LALBA PRPF40B AVPI1 IRAG1 CD44 LUM EIF3K SLC6A8 KLHL5 MAPK8 PRSS22 MBOAT2 FRMD8 FBN3 ADIPOQ TCP11L1 TRHDE MEF2A SLC8A1 GALNT5 IQGAP3 HPN CDO1 RECQL5 RACK1 DGKG KIF20A TBCD GSDMD BCL2L14 SLC4A4 SFRP1 NIFK BUB1B CLINT1 HINT3 FN1 IL6ST DNTTIP2 DLD AASDH IL18BP PPP1R16B IL5RA KRIT1 CPTP LONRF2 KIF4A TSSK4 ADAMTS4 NOS1 TRIM59 ETV5 ITPRID1 PTPA ASTN1 AK5 DKK2 PSMD6 GPM6A TARS2 SLC30A6 PARK7 MUC1 SEC16B TSPAN6 ARMCX1 NEK2 CHN2 PYCR1 ATP2B1 FANK1 MYOM1 SH3D19 GLDN PPARGC1A NTRK2 GRIA3 ELMO1 TBC1D2 STK31 STRA6 ABCD1 PLSCR1 PGRMC1 RSRC2 PRPS2 MYLK2 ERG CAPRIN2 WBP11 RRAD KCTD20 DCN RAB6A HTR1B CELF2 MBNL3 PAM ZNF283 GFRA1 POSTN NCAPG ACP5 CDCA8 SPP2 OSBP2 CTSD MIER1 NCDN PPFIA4 GFRA2 ARG2 TMPO COL1A1 CGGBP1 CR2 BICRAL SYNCRIP TFEB AMT ORC6 PHF6 RHOA PRSS35 CHRNA2 ZMYND11 HSD3B7 TTR ERI3 SOSTDC1 C4A DCUN1D4 AQP5 PRORP HCFC1R1 WNT2 CENPE SLC1A2 OASL SPAG5 SRI FLNC KCNT1 TBCEL CAD SYT4 SELENOS ROBO2 MOG CDH11 ERN2 PPAT LYVE1 RGR USP47 ATF3 MPV17 RARRES1 FILIP1L SULF2 MAPKBP1 RNF183 C1RL DTNA CCT3 ZNF32 FANCA ELAPOR1 C2CD3 ERCC8 MMRN1 RRP15 ELF2 ECM2 SYMPK DIPK1A TACC2 MBNL1 TENM1 IL12RB2 KCNH1 DIO1 ABCA13 CHCHD7 EFS RPL17 CXCR1 DVL3 CALM1 PDHB CROCC2 S100A12 COL6A5 CEP63 HAX1 CNTN4 ARID1A TYW3 GULP1 EDIL3 TEX2 TRIM9 PMEL LRP2 PNN STK36 NCAM1 GPC3 INPP5K COL19A1 SLC22A3 PCLAF CENPF KANK4 ETFA LTF UBQLN4 UBE2C ECI2 ERC1 RAD9A TFB1M IKZF1 IL4R SLC31A2 PREPL FMNL2 RND1 PVALB WDR53 LYAR FOS PTGS2 TNFRSF25 ARHGAP11A DMRTA1 SLC22A17 WDR87 AZGP1 PALMD PTGER3 ITGA4 CBS DCLK1 AMBRA1 CORO1A SWAP70 CPA3 CTSB LMO3 MRPL4 KLHL20 C3 FABP7 PPT2 RIC1 DLGAP5 TAT TRPM3 EIF2S2 BMP4 THPO DNAJB1 SNCA WDFY4 NTAN1 COL25A1 PAQR7 VCPKMT SEPTIN4 ABCA10 TRPM1 MDGA1 UCHL1 ATP2A1 TMEM53 NEFM MITF MXI1 STC2 PLAT TMED2 RHOT1 SEMA4F CDC20 DAXX C4BPA RAD51C ENTPD2 PALM2AKAP2 MAP3K3 GJB1 ACTA2 DDX3X DRD5 PLEKHB1 EPHA3 TSPAN19 PPFIA2 CLCN3 DHPS IP6K1 CCNB1 RASAL1 HPSE2 TENM3 NEFL KXD1 RYR1 NEB MORF4L2 TMEM134 RIMS1 RIMBP2 MIA2 CCL25 ASB11 AMIGO2 CIT NINJ1 DMBT1 INSC PPP2R2A ODAD3 LAMA3 EFEMP2 ADGRB2 JPT1 CTCF IPO4 BNIP3L GK FUBP1 ACAA1 CATSPERB IRF4 SNX12 PEX5 MRPL55 HDLBP IRAK3 DEPDC1 COLQ CCN6 NEDD4 SPIB SSTR2 TRIM50 SMOC2 SORBS2 PPP3CA ELAPOR2 MFAP5 USP1 MKI67 FMR1 LAMA1 PIGO VPS13A ACSBG1 RABL2B CTNNA1 TPM3 GLS2 AGO3 SUPT7L TENT4B RNGTT ALDH3A1 TREML2 SSR3 FILIP1 CCT4 SMOX GPM6B OSBPL6 NIM1K AK2 POU2F2 INPP4A CCL28 CDK15 CHRD FGFR4 RERGL CAPN14 PGAP3 SLC1A5 ANGPT2 ITGB1 OXTR R3HDM2 EMC7 TROAP RGL1 DESI2 C5AR2 CKAP2 CLSTN3 PTGDS UTP14A TAF8 SLC1A3 RDM1 PEPD LY9 MAT1A UCP2 TPD52L2 ZNF205 TUBGCP3 KCNIP3 FGL1 LRRC24 ENO2 LIPT1 PI16 SDCBP2 DRP2 BCAS3 ATP6V1E1 PLCXD1 VEGFD MYBPC2 DKC1 IGFBP1 BEST3 FFAR3 ZNF821 ADGRG7 CAP2 SLC39A3 EBAG9 PDE1A KIF11 FXYD5 ZFP37 CSN2 SLC46A1 LSS VIL1 SMARCD1 APBB1 ETV1 ZNHIT3 CACNA1E HMCN2 POMT1 F13A1 TPSB2 NFE2 CAPN3 TXNL4A HSD17B14 KRT6A HSDL2 CRABP1 S100A9 FCER1A MARCHF2 CSF3 ELAVL2 TTN HOMER2 MSH6 CD163 FCAR SGCE ADGRG6 IL33R FXYD1 CCNB2 DHRS9 SLC25A19 RSL24D1 HSPA4 TSPAN1 AAAS SLC38A12 MEPCE SLC25A25 SORCS1 FBXO32 CARHSP1 RNF41 RPS6KC1 CYFIP2 AGFG1 ARSA FOXO3 OXR1

Column: Table_9.XLSX-Sheet1-Unnamed_1; Table_9.XLSX-milk_trait-Unnamed_0
Caption: at one target genes associated with lactation and mammary gland development (Figure 4 and **Supplementary Table 9**)  Click here for additional data file
Genes (42): ETV1 ERC1 MDGA1 CEP63 ATF3 PPFIA2 ADIPOQ PPARGC1A CXCR1 IL12RB2 C2CD3 CCNB1 NUP98 SORCS1 CENPE SLC39A8 TPCN1 IGF1 C4A BCL2L14 ANGPT2 BEST3 HPSE2 ZMYND11 LALBA TPD52L2 TBCD LTF FOXO3 CCL28 PALMD DGKG CHN2 LIPE FANK1 SLC4A4 SLC8A1 AAAS SLC1A5 SLC38A3 ITGB1 SLC1A3

Column: Table_6.XLSX-Sheet1-Unnamed_4; Table_6.XLSX-Sheet2-Unnamed_4
Caption: 2,549 positive and 679 negative correlations were identified between 59 DELs and 758 DEGs (**Supplementary Table 6**)  Click here for additional data file
Genes (614): RHOT1 CCT4 CHI3L1 GFRA2 MAPK8 CORO1A PLCXD1 PI16 KIAA0408 TSPAN1 IQGAP3 ETV5 C4BPA MBP SELENOS PDLIM5 BID ECM2 MIER1 WDR74 PEPD HAX1 DRD5 UTP14A BICRAL RHOA CD44 WDR87 ERI3 NFE2 IL33R PRSS22 CCL19 IGFBP1 AK5 EDIL3 GNAI1 LIPT1 HAUS2 GK RBM47 ACAA1 HTR1B TTN MXD3 ATP6V1E1 NPNT COL6A5 RECQL5 TROAP APTX MARCHF2 ADIPOQ HOMER2 PAM CHN2 ZNF821 IPO4 VCPKMT LYAR MYOM1 ZFP90 NIM1K SLC30A6 FOXM1 NUP98 ARG2 PNN DNAJC18 PDHB BNIP3L PCBP2 LALBA KIF15 ELAVL2 PDE4D LMO3 PFDN5 TENM1 LETM2 STK36 HSDL2 MYBPC2 OGN ENPP3 OASL HPSE2 NDC80 MDGA1 SLC38A3 OS9 S1PR3 ARHGAP11A RGR ZDHHC13 BUB1 TTR GJB1 TNFSF13 MFAP5 AMBRA1 PRORP KCNH1 TAF8 PEX5L SLC46A1 GLS2 ATP2A1 SPP2 RAB6A ATXN2L TSSK4 VDAC1 C1RL IRAG1 CLCN5 RND1 HPN SYT4 ENTPD2 SLC38A12 ELF2 ITGB1 SNCA NIFK HOXA1 LAMA1 SH3D19 ERC1 DMRTA1 FOSB ETV1 ECI2 PRMT3 TYW3 WBP11 TPM3 FMR1 LY9 EMC7 SFRP1 DCN CHCHD7 MBNL1 AP4B1 DLGAP5 MAPKBP1 TRIM6 NCAM1 VIL1 PLA2G2F INSC SETDB1 MOG PAQR7 FOS PSMD6 PYCR1 ARHGAP30 CDC20 LUM CALCOCO2 CHRNA2 TEX2 CCNB2 CTCF IGF1 ANGPTL4 PARK7 SUPT7L RERGL FILIP1L COL25A1 KIF4A NINJ1 RIC1 MBD1 DAXX SLC26A2 AVPI1 TRIT1 PDE1A AK2 DGKG CAP2 MBNL3 GSDMD POSTN XRCC6 RABL2B MON2 CLINT1 XPNPEP1 TRPM3 DDX39B PMEL UHRF1 SMOX ENO2 CPT1C PRSS35 IL5RA SLC1A3 RAD51C MYB SGCE FANCA SPAG5 TFEB FUBP1 ASB11 DNTTIP2 CATSPERB ADAT1 OGDH KCNIP3 POGZ ELAPOR2 FCER1A IRAK3 CYFIP2 ASTN1 CSN3 RIMS1 DMBT1 ERN2 CDK15 MIA2 DDX3X CROCC2 KRT6A ARSA FILIP1 USP47 TRAPPC8 APBB1 RRP15 ZNF346 RPL17 CHD1L CDPF1 RELL2 CDH16 IL4R SLC4A4 GPM6A KRIT1 LRP2 TRIM9 HMCN2 SNX12 ARMCX1 TPD52L2 MCM8 KANK4 NTRK2 PIGO CKAP2 AGO3 ASGR1 GFRA1 NCAPG CACNA1E CTSB UBAP2L OSBPL9 C3 PREPL ZSCAN31 SLC22A3 JPT1 SLC39A3 PPFIA2 CAPRIN2 WNT2 BMP4 TMED2 KXD1 ALDH3A1 CALM1 TRIM59 KLHL13 RIMBP2 ERCC8 DIO1 TMEM14A UCHL1 LAMA3 FHL1 FABP7 CDH11 SPIB SNX3 DCAF6 AMT EFEMP2 TENM2 LSS RNF41 MINK1 BCL2L14 TAF1 STK31 ZEB2 CCN6 CD163 TMPO RARRES1 FXYD5 PPP2R2A FBN3 RSPH10B CDCA8 ACP5 ZNF683 SYNCRIP RNGTT RGN RHOC GMIP CORO2A PPP3CA CSN2 DHPS KCNC1 KCNT1 SWAP70 CPTP CCT3 IRF4 ENTPD5 CHRD VPS13A EIF2S2 MSH6 AIFM1 BAG5 SORCS1 PRPS2 MEPCE PALM2AKAP2 SOSTDC1 NEDD4 LAMC3 SLC1A5 PBRM1 RDM1 SPI1 CXCR1 MAT1A WDFY4 CTSD IKZF1 NCDN PTGS2 EIF3K PPAT CAPN3 CBY1 ZNF32 MUC1 TPCN1 INPP4A ALDOB DKK2 RGL1 CRABP1 UBQLN4 PKHD1 UCP2 FGFR4 GALNT5 CARHSP1 ADGRF1 ODAD3 NME1 ATF3 TCF12 HSPA4 GPM6B TUBGCP3 SSTR2 SMOC2 MYOC SEPTIN4 ABCA13 TMED5 FBXO32 TARS2 TBCEL CDO1 RRAD RBM26 C4A PPT2 PTGER3 SLC22A17 HSD3B7 SLC1A2 ARID1A DKC1 ZNHIT3 IL12RB2 TMEM134 PLAT WDR53 ACSBG1 RSRC2 SLC31A2 MEF2A TCP11L1 PYGM OSBPL6 TSPAN19 PGAP3 CXCL13 ZMYND15 NECAP2 SDCBP2 RAI2 DGKB GLDN SLC8A1 CDK16 LRRC24 TBC1D2 POLR1B RYR1 ZMYND11 DNAJB1 DLD MIF4GD STRA6 GRIA3 MKI67 CELF2 ORM1 S100A9 LEF1 AQP5 ELMOD1 EGR3 FXYD1 AASDH TDRD3 CENPF SULF2 PLEKHB1 NEFL LIPE FFAR3 FRMD8 CNTN4 BEST3 IDO1 MORF4L2 LTF MPV17 AMIGO2 IL1R2 PRPF40B CCDC120 OAS2 PPFIA4 ORC6 MAPT IP6K1 PGRMC1 BCAS3 CIZ1 PPP1R16B DESI2 CCL25 TPSB2 BUB1B BCL2L2 ADGRG7 KLHL5 DLG1 EFS ASPM CR2 COL19A1 LCA5 TNNT3 TREML2 DCUN1D4 VEGFA AGFG1 GULP1 CEP63 DHRS9 GPANK1 ITPRID1 PPARGC1A ABCA10 TAT SLC11A2 WDR44 FMNL2 PHF6 APBB3 MYLK2 ETFA CSF3 KIF20A FANK1 NUMBL RASAL1 S100A12 MXI1 FOXJ1 TENM3 PCLAF ZNF205 TOP2A NEFM RPS6KC1 POU2F2 ENPEP STEAP4 ZNF283 DCLK1 EPHA3 CDC14A ITGA4 CTNNA1 ATP2B1 KCTD20 CCNB1 MBOAT2 FCAR MMRN1 AZGP1 NTAN1 CAPN14 C2CD3 TSPAN6 DCTN1 AAAS SLC46A2 COLQ PTPA MEMO1 ERG DVL3 OXR1 FOXO3 COL1A1 PEX5 TNFRSF25 KIF18B SMARCD1 KIF11 USP1 R3HDM2 UBE2C TGIF1 LONRF2 ROBO2 HINT3 TRHDE SRI ZFP37 IL6ST CCL28 PJA1 C5AR2 ELMO1 CIT FGL1 CPA3 NOS1 ZDBF2 FN1 POMT1 CENPE TNPO1 PTGDS SORBS2 PDGFRL EMP3 INPP5K FGF13 SLC39A8 WASHC4 NEK2 IL18BP ANGPT2 PALMD SCNN1G THPO TBCD ADGRG6 RNF183 TXNL4A CAD DIPK1A HDLBP PVALB MITF CYFIP1 CDKL4 TENT4B ABCC11 NEB TFB1M TRIM50 HSD17B14 RRP1 CTDSP2 TRPM1 DEPDC1 ABCD1
